Paper: PMC7456566
Source: Rummagene, which extracts columns of genes from supplementary tables. Genes are given as human symbols even where the study used another organism, and not in the table's order.

Column: v1.xml-Table_3-Cause_ofaberrantgeneexpression
Genes (9): IGF2, CXCR4, CDK4, GPC5, CNR1, MET, FGFR4, TFAP2B, MYCN
